Source: Rummagene, which extracts columns of genes from supplementary tables. Genes are given as human symbols even where the study used another organism, and not in the table's order.

Genes (53): ABCB1 ACE AGTR1 AIFM1 CCL2 CCL5 CCR2 CCR5 CD28 CD46 CD86 CTLA4 CXCL8 CYP2E1 CYP3A5 DEUP1 EPHX2 F2 F5 FCGR2A HLA-DOA ICAM1 IL10 IL18 IL1B IL2 IL2RB IL3 IL4 IL4R IL6 IMPDH1 IMPDH2 IRF5 ITGB3 MBL2 MTHFR NFKB1 NFKBIA PDCD1 PTGS2 PTPN22 PTPRO STAT4 TGFB1 TGFBR2 TLR3 TLR4 TNF TP53 UGT1A9 UGT2B7 VEGFA
Column: v1.xml-Table_1-Gene

Paper: PMC6260834
